Paper: PMC8502748
Gene lists read by software from the paper's tables and supplementary files (Rummagene). Names were converted to human gene symbols, whatever the organism studied; row order is not kept.

Column: 5_2021_Article_632.nxml--Surface_marker
Caption: values. CsA significantly decreased both the percentage of positive cells and MFI values of CD**1**  Effects of Rapa and CsA on the expression of surface markers on LPS-activated DCsDC + LPS%MHC IICD80CD86CD40CCR7CD83TLR2TLR4
Genes (7): CD40, CD80, TLR2, TLR4, CD86, CD83, CCR7
